Paper: PMC12699938
Source: Rummagene, which extracts columns of genes from supplementary tables. Genes are given as human symbols even where the study used another organism, and not in the table's order.

Column: 12967_2025_7425_MOESM1_ESM.xlsx-Synovial_T_test_P1_vs_A1-Assay
Genes (30): NCR1, CCL13, ARG1, CCL7, TNFSF14, ANGPT1, CCL8, CXCL5, IL6, CCL17, CCL20, FGF2, TEK, CD274, PDCD1LG2, HGF, IL15, IL10, NOS3, CXCL11, IL18, ADA, CD28, CXCL13, TNF, EGF, IL13, TNFSF10, CX3CL1, CXCL1

Column: 12967_2025_7425_MOESM2_ESM.xlsx-Synovial_T_test_N2_vs_D2-Assay
Genes (16): NOS3, IL4, TNFSF14, CXCL1, CCL8, CCL20, EGF, TNFSF10, CCL17, CXCL11, TEK, CXCL5, CX3CL1, ADA, ANGPT1, CD244
